Source: Rummagene, which extracts columns of genes from supplementary tables. Genes are given as human symbols even where the study used another organism, and not in the table's order.

Genes (1249): UBE2N, UMPS, NCAPD3, SLC35F2, HDHD5, PFDN6, MRPL48, SPAG5, TMEM140, KIF3A, TNFAIP1, CUL9, RPF2, ARHGDIA, DMWD, STAM, SNAI1, MELK, TRIP13, RELB, RPLP0, CUL4B, CYP26B1, RPA1, SACK1D, EDF1, MAPKAPK3, PTCD3, ASCC1, IRGC, FTH1, TCEA1, H1-2, POLA1, RCC1L, DNAJC3, TMEM14C, MEA1, BRMS1, SEC61A1, MLLT11, CAMLG, ENTREP3, RRAS2, COX6A1, MAPK1, PLXNB1, SLC35F5, ADD2, ACVR1B, CEP55, HES1, TPX2, BRIP1, RANBP1, MINK1, UHRF1, GCLC, CEPT1, TPST1, ANKRD52, ERLEC1, FICD, PCYOX1L, SMOX, ANO10, ACLY, POLA2, TK1, GAS2L1, CRTC2, RUNX1, GEMIN2, NPEPPS, CDCA2, PIEZO1, MMUT, SLC16A6, CTR9, B4GALT1, COQ10B, ATG2A, AKAP8L, LMF2, ERRFI1, CCNF, PTGS2, NAA25, GNPDA1, ASNS, RMC1, GPR180, MPI, CD276, UPF3B, CREB3L1, ADAMTS2, ST6GAL2, CAD, PTK2, ADAMTS1, BAZ2A, DCPS, RAB5B, NCAPG, RPL28, NFATC4, TMEM129, CNNM1, PAPSS1, TICRR, AASS, GPAA1, KAT2A, RPL26, SLC39A3, SYVN1, DAXX, GXYLT1, DIAPH1, ADGRE5, PIM1, TADA3, PLEKHG3, PRDX5, BNIP3, PDCD6IP, CGGBP1, PLEKHO2, CTNNA1, DHX35, UBE2J1, BCL6, FANCD2, TP53I3, TGFB1I1, HIF1AN, PDE8A, WDR76, CTH, ITGB5, TAOK3, ARPC5, NPTN, KLC4, MRPS11, CTDSP1, PKD1, CNTRL, SLC35A5, NARF, CLUH, PPIH, SMTN, ANKS6, CDK2AP1, USP30, TRAF2, PNPLA2, PSPC1, SOCS4, CCN2, FBXL12, MFSD11, TBC1D25, UBE3C, TIPIN, DMXL2, CCPG1, TNK2, CIB1, HDAC8, AKR1B1, TAPBP, C1QTNF6, NDUFV3, PISD, IAH1, BRPF3, HMMR, RAD52, SLC6A8, PSD4, TXNL4B, ALYREF, RAPGEF2, NR2F2, NDUFS5, E2F1, TNS1, NET1, MCM4, ZNF335, DNAJC2, UBAP2L, HSPA5, ADCY7, HYOU1, PLIN3, UGGT1, DHCR7, SLC9A1, TP53BP1, COG7, RECQL, ZW10, KLF4, ADAM9, TXLNA, UBE3B, IGFBP3, IKBKB, CSF1, MRPS18B, CLCA2, CDKN1A, STARD3, CNTNAP5, IGF1R, KCNAB2, SMARCB1, SRD5A1, CYP51A1, TMEM167A, TMEM200A, SPRYD3, ARID3A, MAD2L1, HECTD4, SGO1, MLXIP, BCAT2, DOT1L, SLC4A1AP, NFE2L1, TOR2A, CHMP2A, NABP1, NISCH, WEE1, UBE2J2, TXNDC11, SLC25A44, PIM2, LDB2, SLC4A2, RCHY1, INTS5, CASP4, TMC6, COL18A1, GABARAPL2, KIF24, PTGFR, SPON2, LRR1, GPR19, MANF, CHEK2, TOP2A, PPME1, TRIM38, NLRX1, ROMO1, RACGAP1, TRIM37, ITGAE, FBXO5, YWHAE, ZFAND1, RPLP2, CDK16, SLC75A1, PRIM2, ADSS2, FADS1, ARPC5L, HMOX1, SEL1L, NPM3, SND1, PDIA4, TCF19, XPR1, ZFP36L1, SPCS2, BLOC1S2, PIGC, RASGEF1B, CHSY1, SUSD6, TBCD, FAAH, SNX15, RTTN, CIC, COL12A1, TBC1D31, DNAJC9, THNSL1, SECISBP2, ST6GALNAC4, MR1, RPL22L1, POLD1, HYCC2, HMGCL, KLF10, ATAD2, POFUT3, EIF3D, PITPNM2, RFWD3, ATP5F1E, APBB1, SAFB2, MOCS3, CHAF1A, BARD1, THOC7, GAMT, CRTC1, EVL, HELLS, ILRUN, DHX37, PTRHD1, ZNF207, GCC1, BRD9, RTN3, THOC5, SMS, KDM6B, ADAMTS4, NDN, SIAH1, FERMT1, TRIP10, TCTN3, TRAPPC12, ERGIC3, TMEM70, HEXIM1, GBF1, BTF3, TECR, PSMG3, DYRK2, CBX3, CTBP1, PAIP2, PANK2, GAB1, YPEL5, SSR1, CCNE1, LMBR1L, CIT, PHF19, ST6GALNAC6, CDC50A, USO1, SLC35G2, FIGNL1, TMCC1, BLM, PTTG1IP, MEX3A, USP1, ACSL3, TAF6, RPAP2, LRRC41, MRPL53, KIF14, PYGB, NUP205, ATG16L1, PHTF2, WBP2, CEMIP, CRYZL1, MGAT2, TENM3, CDIPT, LPCAT4, OAS1, IRF2BPL, LRRC14, CDYL, RAD54B, ITPKC, MSL1, LAMA2, PPM1D, FEN1, AUH, SDHB, C1RL, SQSTM1, CLDN4, REXO1, ISL1, FDX1, SELENOW, FAU, SFT2D1, KIF18B, SLC26A11, PIP4K2C, ATG13, RNF5, CHPF, SGTA, MID1IP1, ERAP1, DOLK, RGS3, SMURF2, LTA4H, MSH6, ZRANB1, CDC42BPB, ERC1, SLC30A3, SMYD5, NKIRAS2, RFC3, MAPK7, BHLHE40, HSP90AA1, HDLBP, FOXP4, GGA3, IFNGR1, COBLL1, TMEM94, NRIP3, TMEM214, SEMA3A, GOLGB1, SF3B6, HOXA9, NEURL2, ASNSD1, SMC4, SUB1, NCK2, UNG, TIAM2, SYNE2, TMEM39A, CAPRIN1, CD55, CRKL, CEP85, TMEM161B, OSTC, CSF2, PSMA6, ZNF653, CYRIB, LOXL3, TCF7, MSMO1, PLK4, MPHOSPH6, SLC71A2, LLGL1, ORC1, TMEM39B, GTPBP1, PSMD9, TGFB3, ANO5, EMILIN1, LRRC8A, ABCB10, CXCL1, BRCA2, OVCA2, DTX3L, MED10, STAT1, STX6, TMEM63A, PTK7, NDUFB7, TRIOBP, PACC1, PTGER4, TNRC6A, INCENP, GPHN, RPIA, MFF, SCG5, CENPK, TPP1, BCKDK, RHBDD3, NDST1, HCFC1R1, USP42, S100A16, CFL2, MMP14, RPP38, SMAD6, UBL4A, HNMT, RPUSD3, MRPL55, SPRTN, PHF10, CCDC80, RGS2, TSPAN9, FBXL18, DTL, SLC46A2, PRIMPOL, RAB15, NPC2, SMC6, MAP3K4, MTBP, STK38L, ARMH3, PCNX3, TIMP1, RECQL4, MYOF, UBE2E3, CCNJ, EIF2AK3, PRC1, WDR17, SLC27A4, ZNF609, LGALS3, ARL6IP6, LRRC73, EFHD2, PIH1D1, JAG1, CDCA5, IFT122, RHOB, HCFC1, PPIC, PLXDC1, WDR3, C2CD2L, SMG5, KLF3, SLC37A4, MAPKAPK5, SPRY1, ST3GAL1, SOX9, USP25, CENPI, SLC45A3, PNMA1, CTHRC1, POLD3, PSMD11, CAMK2G, KYAT3, SHCBP1, CLK3, SLC2A1, TMEM54, ZMYM2, HOXA10, OSBPL10, ATP1B3, ANKS3, SLC25A20, ETV4, ABR, ACAT1, ATP2B4, MAP4K2, TMEM64, HGSNAT, TOPBP1, PRKG1, CEP295, SLC39A1, PANX1, PCSK5, TLE1, POLR3A, TJAP1, PSMA1, TMBIM1, PLAC9, TGM2, NID2, CLSPN, RPL37, SLX9, SLC5A6, ARL4C, MYH10, NCAPD2, SLC33A1, REV3L, TMEM201, FPGS, SERPINB10, STT3A, COL24A1, CLPTM1L, TOB1, IFNGR2, ANKRD49, FBXO3, PNPLA6, RBL1, FANCI, SLC29A1, LMO4, POLE, RABGGTB, BRCA1, LAMTOR1, PTOV1, ESCO2, BPNT1, LGALS8, UBA5, AP1B1, ZDHHC9, SHROOM1, PGLS, PBK, ZWINT, COX10, ERP29, RAB34, TMEM185A, PRDX3, FUCA1, ACTA2, ERCC6L, SLC40A1, KCNA3, CHD7, SPR, RPAP1, NUMBL, HYI, PCNA, DDX11, FHIP1B, CDK2, CCNB1, MMP23B, PHGDH, MYC, SRPX2, ZNHIT3, GSTP1, SAMD9L, MRGBP, DCUN1D4, TMEM80, SLC35A2, COMP, NCAM1, CNN3, ATG101, RASSF8, NUP37, DBNL, ITGAX, TUBB3, DUS1L, ASF1B, INTS1, ISG20L2, GFM2, UNC13B, GJA4, RAE1, PARP2, CD82, ORC6, ALG3, NSD2, FSCN1, DLGAP4, LARP1, RTN2, IL7, ABCC1, FANCA, GPRC5C, MARK2, SPC25, TNPO2, COL4A1, LIPG, AP2A1, GEMIN7, MYBL2, PTGDR, LIMK2, M6PR, NARS1, ZNHIT2, GTSE1, SEC23B, DYNC1LI2, FURIN, CXCL8, MYH9, ZFYVE21, TM6SF2, DOLPP1, SLCO3A1, MCM5, CALCB, SMC1B, NDEL1, KIF4A, PMEPA1, NKG7, ATP2A2, CPAP, BLTP2, GREM1, E2F8, MSH2, RETREG2, KIF18A, HSPA13, ZNF703, MAP1A, FANCM, CRYAB, PKN3, BCL9, ANXA1, JUP, HACD1, UTP11, EFNB1, TMEM86A, NCS1, PHLDB3, NEIL3, FCHSD1, MED28, TOP3A, EIF4G1, EIF4A3, HMGN4, PPP6C, CRLF1, SRF, SLC43A2, LTBP1, CENPE, ITGA5, HECTD2, FAM234A, PEX6, MTPN, NUAK2, TMEM219, ANGPTL1, IFT46, PDCD10, KIF2C, N4BP1, PCLO, PKP4, ADGRB2, ZSWIM6, TPCN2, SRP14, MCM3, TSR3, PMM1, LRRC17, MPDU1, B3GNT8, PMPCA, TF, EXO1, PPP2CB, NT5C2, PDLIM3, HIPK3, KDM3A, SLC66A1, HTR2A, ZMYM5, MEX3B, PDLIM1, GINS1, AGPAT1, COL15A1, SCRIB, KAT5, SOX2, MCM10, DIAPH3, CDKN2A, TBP, BAG2, LTAP1, ETFDH, TMEM248, ADGRA2, GLG1, DNAJB6, TLR4, WDHD1, GTF2I, HMGCS1, ZNF664, GJC1, ZDHHC24, PARP11, DSCC1, MROH1, OAS3, DIS3L2, TBC1D10B, STOX1, TTLL5, VASH2, SCAND1, PEPD, PGAP3, IMPDH1, NCDN, GCSH, SUGP2, SPATS2L, TRAIP, MAGT1, STAT5A, CCDC120, PSMD1, ZNF212, CDHR2, GDE1, MEX3C, SLC7A5, MCTP1, MGMT, PATL1, THBS1, MTHFD2, TMEM183A, PLA2G3, GANAB, RCOR2, RANGAP1, ATXN7L3, UBE2S, TEDC1, BRWD3, PARP16, SLC35C1, DEK, IFNAR1, COX6B1, RHBDF1, SPICE1, H6PD, ADIPOR1, RRAD, KLHL7, DERL1, MASTL, LDLR, QSOX2, ITPA, CDC6, DENND2B, ESRRA, FOXM1, IRF2BP2, TIMM13, SMC2, NTAQ1, MYL9, KIFC1, UBFD1, UTP15, TRPM6, ITGB1BP1, INTS2, UNC5A, SLIT3, OSGIN1, MCM7, PSIP1, DRAP1, SOX13, MMS19, RIN1, IRF2BP1, UHRF2, RNF44, TSPYL2, EZH2, LRRC32, WNT7B, CPSF4, CHMP6, PTGIS, EDN1, APRT, PRR16, E2F7, TMSB4X, RAD54L, PPP1R13L, ABHD8, SNX4, SKI, NAV2, TRPC4AP, ADCY6, RMI1, HOXA7, GPR161, SLC35E4, NAA15, TRIM62, PCBP4, RHBDD2, DPAGT1, RHOBTB1, TSC2, N4BP2L2, NOL10, RBKS, NUP214, CACNB3, PSAT1, PEBP1, CDC45, DNLZ, NFE2L2, PEF1, UBE2C, COL6A6, SLC6A17, RBCK1, ZNF655, ABCB1, PPRC1, GPATCH3, DHRS11, NEK6, SLC1A5, SAMD11, RPS19BP1, COPS2, RNF38, NCAPG2, PRELID1, RAD18, RGCC, SNX3, ZNF296, YY1, RPA2, GADD45B, SLC51B, NUDT14, BSCL2, ARHGAP29, NGRN, DUSP12, F3, EXOSC4, TUSC2, FUBP1, NDC80, PTPN23, ETS1, BUB1B, MFSD6, MAPKAPK2, MRPL19, CYB5B, OAS2, SKA3, MCM6, KIF11, TMEM101, DBT, ARF4, CTSF, TNFSF9, PLPP6, SPNS1, KDM2A, ZDHHC12, NNT, ESYT1, KDM1A, SLC12A9, CCNE2, PARP1, SLC35F6, HAUS8, RPS10, GANC, FAM111B, TTK, RNF26, SCAF4, STK11, MOGS, GFPT2, B3GLCT, FXYD1, DENND4B, CENPF, MYLK, RIF1, PITX3, RRM2, HSPA9, MARCHF6, ATP5F1D, RCAN1, FRMD4B, MAPK8IP1, CDCA7, HIP1, ARVCF, TRIM26, HAT1, MYO18A, SEC24C, KCNK6, TMEM119, SLC9A8, PAPSS2, SF3B5, PLAUR, ZCCHC3, TIMP3, DENND6A, NUP155, GTPBP2, YWHAZ, GPR143, XPNPEP1, KNL1, PEX12, TMEM175, TAB1, FOXS1, FANCG, TCF4, KLHL12, CDKN2B, NBAS, PSAP, CEP162, MMAB, TXNDC12, KIF20B, IMP3, NCAPH, ARSA, SLCO4A1, FKBP14, DELE1, NTPCR, STIL, GLDC, AURKB, RNF40, SLC16A13, DNTTIP1, RMND5A, POMT1, SORL1, FJX1, ZDHHC16, DDR2, ECT2, TPM1, SMARCA4, GCLM, SMC3, GALNT7, CDC7, MAP3K11, DIMT1, TMEM150A, EPRS1, SYNM, NDUFAF3, WDTC1, NUP98, PDE6B, WDR62, MCM2, HID1, ZCCHC10, SLC16A9, LMOD1, AKAP12, ENO2, COL3A1, ETV2, RRP12, LAMC3, SLF1, INAVA, ASPM, DZIP1, CETN3, TIMELESS, SLC25A39, KIF15, H3-3A, CDS2, SGK1, TLNRD1, AXL, SRPX, PLS3, MAP4, LARP7, PPA2, PLSCR3, TSC22D4, NUSAP1, NFKB1, MMS22L, CRCP, ATOSB, PRDM5, DGUOK, DNASE1L1, MEDAG, ALS2, CS, SCAP, SASS6, GRN, ST3GAL5, CIP2A, TUBGCP4, NASP, ISCU, SLBP, OLFM2, RRM1, TMEM179B, PPL, EZR, NAGPA, TMED9, CAMSAP1, PLD2, IL17RA, TRIB2, BAHD1, RABAC1, AP4B1, VPS45, ARHGEF2, FBRSL1, CSE1L, POLQ, BCR, SLC17A9, LYPLA2, KMT5B, SPINT1, ABCB6, SMO, CDK1, GPN1, TMEM120B, ZBED4, NBR1, ESPL1, TSPAN4, KIAA0319L, CTBP2, PHF20, STAMBP, ALB, SIRT2, ING4, UCHL1, JUN, BAD, BUB1, ECM1, EHBP1, GIGYF2, MARK3, DONSON, IFT88, KLF6, ACADS, CGAS, DDR1, SUPT6H, APEH, DGCR2, PREB, GMIP, KCNK5, HSP90AB1, WFS1, POMGNT1, PBX3, CLCN3, LZTFL1, NUP62, CDT1, BMP2, ALDH1L1, PITPNB, TAF15, DSTN, RILPL2, PLAU, CD151, IQGAP3, METTL22, BDKRB1, SMPD1, MMP9, STRN4, STX1A, MED16, TRPV2
Column: 42003_2023_5370_MOESM5_ESM.xlsx-Sheet_1-Unnamed_1
Caption: RNA deep sequencing (RNA-seq) was performed on equine MDECs transfected with the miR-**2**  Supplementary data 2

Paper: PMC10547694
